Paper: PMC9964486
Source: Rummagene, which extracts columns of genes from supplementary tables. Genes are given as human symbols even where the study used another organism, and not in the table's order.

Column: ijms-24-03486.nxml--Markers
Caption: in Figure 5C, to determine the relationship between their expression and the OS rate (**Table 2**)  Univariate Cox regression analysis of the genes in PPI network of VPS26APICALMDPH1VTI1AMCMBPSMNDC1ST3GAL1PDCD10XRCC5RAB6ASTX6SP100SERPINB5ZW10TOM1L2G6PC3HNRNPFARPC2UGP2RPEGDI2KPNA4HK1SLKNET1GPRC5ACAB39MKS1ITGA6FKRPSFNNIP7ABI1VCLWAPLACTR3GARTNRBF2SDR39U1BBS5TRIM29YAP1PRPF40ADDX18UNKCAPGVPS26A“MARCH5”REEP3
Genes (36): ADRM1, AHSA1, AIM2, CCL4, CCNB1, CCR7, CD163, CD19, CD1C, CD37, CD3D, CD79A, CD8A, CEACAM8, CETN3, CSE1L, EXO1, HLA-DPA1, HLA-DPB1, HLA-DQB1, HLA-DRA, IL2RB, IRF5, ITGAM, ITGAX, KIF11, KNTC1, MPZL1, MS4A4A, NOS2, NRP1, NUF2, PRC1, PTGS2, RTKN2, VSIG4

Column: ijms-24-03486.nxml--Gene
Genes (47): ABI1, ACTR3, ARPC2, BBS5, CAB39, CAPG, DDX18, DPH1, FKRP, G6PC3, GART, GDI2, GPRC5A, HK1, HNRNPF, ITGA6, KPNA4, MCMBP, MKS1, NET1, NIP7, NRBF2, PDCD10, PICALM, PRPF40A, RAB6A, REEP3, RPE, SDR39U1, SERPINB5, SFN, SLK, SMNDC1, SP100, ST3GAL1, STX6, TOM1L2, TRIM29, UGP2, UNK, VCL, VPS26A, VTI1A, WAPL, XRCC5, YAP1, ZW10
